Gene lists read by software from the paper's tables and supplementary files (Rummagene). Names were converted to human gene symbols, whatever the organism studied; row order is not kept.

Genes (25): ACVR1, ATF3, COL1A1, ELK1, FGF21, HDAC2, HIF1AN, ICAM1, IGF1R, LGR4, PANX3, PPARA, PTEN, SEMA3A, SIRT6, SMAD7, SOST, SUFU, TNFRSF11A, TNFRSF11B, TNFRSF1B, TNFSF11, WNT5A, YWHAZ, ZFPM2
Column: fphar-10-01534.nxml--Targets_gene
Caption: differentiation via HDAC2 targeting (Chen et al., 2019b). A complete summary is shown in **Table 2**  Summary of recently identified miRNAs associated with osteogenesisWNT5ASMAD7PPARBCL-2LGR4ICAM-1SOSTFGF21TNFRSF1BSIRT6Smad5HIF1ANELK1TLR4, BMP2Calcr, EphA2PTENRANKSEMA3AOPGM-CSFMafbCOL1A1Mmp9Myd88ACVR1Runx2ZFPM2HDAC2IKKβRANKLATF3PANX3IGF1RSatb2BMPR2/RUNX2YWHAZNrarpSUFUSmad7Keap1SCD-1

Paper: PMC6970981
